Paper: PMC9708595 (part 14 of 25)
Source: Rummagene, which extracts columns of genes from supplementary tables. Genes are given as human symbols even where the study used another organism, and not in the table's order.

Column: 41380_2022_1621_MOESM2_ESM.xlsx-S1-gene_sets-microglia
Caption: All **1**  Supplementary tables
Genes (1595): MYD88, FNIP2, PTPRJ, KCNJ14, PTGS2, MAFK, JMJD1C, C19orf38, LGMN, DNAJC13, AIF1, POLE, RAPSN, RHBDL2, PSMA8, PDLIM5, CD82, AKNA, HAUS5, NEUROG3, DHDH, TPK1, SLC16A8, NRP1, IRGM, EHHADH, PLCG2, SLC37A2, LIMA1, IL6R, NID2, OLFML2A, ZBTB7B, CTSW, TRAF3IP3, TGIF1, RNF130, FES, RASGRP3, CAPG, OTOF, SLC25A37, TIFAB, VSIR, CNN1, TSLP, PIK3C2A, HSD17B13, LRAT, SLC45A4, HTR6, PPARD, ARHGAP17, ELF1, NFKB2, EMP3, ZC3H12C, AFAP1L1, CYTIP, SNX29, P2RX7, DENND1C, PLAU, PIK3CG, HCAR2, RAD51AP1, XDH, P2RY14, NAPRT, SWAP70, PYCARD, SAP25, ARID3C, CATSPER2, BRIP1, CTDSP1, CD80, PCTP, CD14, SRGAP2, CD302, MANBA, LMO2, CASP8, PXN, PLIN2, NOS3, KCNE2, SHC3, FMO5, KLF2, ADGRE1, TNFRSF17, EHD4, HK3, ANTXR2, RNF144B, GIT2, SEPTIN10, TMEM86A, GTSE1, FAM107A, CYP27A1, CTSA, DOK2, SLC40A1, GEM, DAZAP2, GPX1, HBEGF, RASSF4, ALPL, PNPLA7, TREM2, RHOJ, CLIC1, BCAR3, CCR6, MAP3K1, CHI3L1, NLRP3, CLEC4F, TRIM21, JUN, ASGR2, ACAD10, BACH1, UVRAG, TBC1D5, CLDN3, CSAD, CTSC, C16orf89, RAB20, GAL3ST4, NAPSA, RHOB, LMNTD1, LCP1, LYVE1, RAVER1, BANK1, WASF2, SH3BP1, CALML4, CEP128, SLC25A32, CRIP1, CTSH, C1QB, MPP1, COPZ2, OR51D1, KIF13B, SP140, PIP4K2A, LTBR, VRK2, PLEK, PLCB3, H2BC18, STK10, RAB32, TICAM1, SUSD3, PROCA1, MRC1, CD28, MAFB, TSPAN4, IL15, C9orf152, PPEF1, TMCO5A, JAK3, ATXN1L, ARHGAP25, CLEC5A, MSR1, PRDM1, NOTUM, KCTD16, IFNGR1, EDNRB, RUFY1, GBP7, B4GALT1, IL4R, ACAP2, ARID5B, NAT8, CST3, PALD1, MYOM1, CD209, SDC4, ALAS1, MYH9, P2RX1, THEMIS2, CD63, CAT, TRIP6, RP2, SH2B2, FGD2, H4C2, SFT2D2, HIGD1B, SGSH, GADD45B, CNPPD1, CDKN2B, STAB1, SHMT1, LYL1, NCF1, AFF1, DPP7, RAP1B, BIRC3, CD36, BCL3, ACE2, NEURL3, RUNX1, LGALS3, C1QTNF6, PPP1R18, TMEM243, TMEM140, IL18, SNTB1, SHB, SLC16A6, AADAC, RIPK2, WRN, GAB3, MS4A7, BAZ1A, PLA2G7, NFKB1, DSN1, SLC26A11, CSF3R, CYFIP1, HEXA, CENPA, ALDH3B1, SLA, MOCOS, CD79A, CCRL2, ATP13A5, MCM6, RRAD, TEKTIP1, TPCN1, KMO, AADACL2, HPGD, KL, EPB41L2, FLI1, GDF15, JUNB, IKZF1, TGFBI, TBC1D2, C1orf116, OSM, IL17RE, KLRD1, FOLR1, CR1L, IFITM2, RYR2, ADTRP, HLX, DEPDC7, CD300LF, EPHA2, MYO1C, NLRC4, KLF4, LYN, ARHGAP15, SNX9, IRF1, PAQR5, TNFRSF1B, VASP, FAM111A, CTSO, CRYBA4, ATP6V0E1, BCL2L11, SHCBP1, TNK1, SEMA4B, PRR32, PKN3, TMEM71, ECSCR, FHL3, LITAF, SHC1, ENGASE, ARRDC1, MERTK, CITED2, MYLIP, LIF, FILIP1L, CAST, CXCL10, TRIB1, CHDH, DPPA2, ABI3, PRRX2, CRTAP, CSF2, SCEL, KCNJ8, WDR62, TGM3, PDGFC, TNFAIP8, DHX58, RD3, LIPH, MCM3, MTUS1, ECHDC3, SLC22A8, SERHL2, BIN2, TCF19, PLOD1, CHST7, CREB3L3, ATP1B4, CTSS, LOXL3, FAM78A, BTK, CXCR3, TAPBP, CTH, RBPJ, MAN1A1, ORMDL2, MGMT, TSPO, ETV4, PECR, TNFRSF14, NFATC1, RHOH, EPS8, MEF2A, ARHGAP31, DNAAF3, HSD3B7, HSPB3, NWD1, SCIMP, HCK, SLC13A3, OR4E2, AGPAT2, NR3C1, TFEB, WNT9B, PRDM9, ROBO4, DOCK2, CLEC7A, PIK3R5, GATM, KCNK6, FNDC7, NOTCH2, IGF1, C1QA, RNF149, ATP10A, DCXR, MSN, TTR, EPSTI1, NRM, SPIC, PARVG, TK1, ZFP36L2, CLEC4C, PAOX, P2RY6, POGLUT3, CD38, ARHGAP45, CDK2, AIM2, SLCO1C1, RASGRP4, LSP1, TLR8, UCP2, AFP, NR0B1, CMKLR1, GLTP, IFNB1, RASSF2, HIC1, ABCB1, UNC5CL, ARMC3, RHBDF2, ADRA1D, FCGR1A, ACOX3, SASH1, MTR, LBR, STAT6, CES5A, VAMP8, CFHR1, RAB8B, C16orf54, ARPC1B, TNS3, PLD1, AHR, PRELID2, MOB1A, ARID5A, FAP, APCDD1, LCP2, GBGT1, VAV1, LY9, ITGAL, SMPDL3B, CLCN5, AMDHD2, TMEM37, CD69, SNX18, DUSP2, EXOC3L4, DOCK5, STING1, RBBP8, PARP9, MAPKAPK2, LAIR1, ADAP2, RIN3, SCPEP1, TNFSF13, MAML1, ZSWIM6, CYB561A3, TMIGD1, CARD19, LPAR6, PTGIR, P2RY12, BMP2, RBM47, ANXA5, CTSZ, PLCB2, ZBTB1, SLC38A12, RAPGEF3, DNASE1L1, ISG20, CYP4F3, STARD8, STOM, TSPAN14, RIBC1, H3C7, RHOBTB1, CSF3, SNX8, ZCCHC24, ZNF93, NR1H4, EEF2KMT, GPR146, TBC1D2B, SLC2A9, PRPS2, PPM1N, MDFIC, CCL4, NECAP2, CD300A, TLR4, DNMBP, ADAMTS14, MAP2K3, TPCN2, RGS2, CASP1, SLC10A6, SGMS2, CD4, DPP4, ITGA6, OR5A1, GIMAP1, ZNF705A, ACSM2A, TOB2, DNASE1L3, GBP5, HACL1, FXYD5, ADGRL4, BCL10, CELA1, ARHGEF5, BLVRB, INSL3, ZNF354B, TECRL, DSE, APOBEC1, TMEM106A, PEAK1, FPR1, APOBEC3B, BTG2, NOXO1, REEP3, IL36R, RADX, FZD1, SLC38A11, TM6SF1, GPSM3, RAB3IL1, TCIRG1, KANK2, C17orf67, HYAL1, RPS29, DAAM2, CDC6, FLCN, MYO18B, SIGLEC1, PRKD3, RTP4, ADAMTSL5, RALB, TFPI, PLIN3, IQGAP1, APOBEC2, AGMO, KIF24, FAM167B, DAB2, CYP4F8, CASS4, ANGPTL7, CCL3L3, CLIC6, SSH2, GYPC, PLD4, IFIH1, SELPLG, OLFML3, ALDH2, LCN2, PCDHGA8, ITPR3, GALNT4, TMEM139, ARHGAP22, MAB21L3, C2, GDF5, PLA2G15, PARP14, HAL, B2M, SACK1G, S1PR1, CCDC78, HACD4, LTC4S, REL, IRF5, NFKBIZ, ACKR3, BAG3, SLAMF1, RPS6KA1, USB1, POLI, CPT1B, GPR160, GLMP, SNX6, CPN1, ZNF710, LGALS3BP, SOAT1, TOR4A, OAS2, IRF2BP2, GUCA2A, NFATC2IP, LATS2, SERPINB8, NPHS1, TRIM47, ESYT1, CCDC80, SLC9A9, AP1G2, CD44, MYBPHL, CIB1, ITGA5, TGM2, SIGLEC9, ABCC6, SLC39A8, TOR3A, PLCD4, CLN8, NFKBIA, RPL3L, F11, RAB43, DPEP2, CD83, COL8A1, DCSTAMP, STAG3, MASP2, KCNK13, TLN1, F13A1, PRMT2IP, TLR6, SLC16A4, PRDM13, SLCO4A1, ICAM1, BLVRA, CEBPD, NRROS, HK2, FERMT3, RGS6, DRAM2, TICAM2, AHNAK, CMTM3, PIK3R6, SLCO1A2, PREX1, HCST, PLEKHA2, KCNG4, WDR81, ITGB7, F11R, AKR1B10, TRMT44, RGS10, CD37, TYROBP, SNX5, STK17B, NINJ1, MCUR1, BTNL2, ITPKB, ITGA4, STARD5, SYNGR2, KCNJ13, PACSIN2, PLTP, TAP1, ANXA3, LACC1, CEBPA, LAX1, LMAN2, TAGAP, ALOX5, PSMB9, GCNT1, FCRL1, PLA1A, MAF, HBP1, HAVCR2, TASL, HMOX1, RGS1, P3H2, TGFBR2, TMC6, PRSS22, FKBP15, CYP24A1, RUNX3, PARP12, SOX17, C1QC, HAPLN3, SLC35C1, ITPRIPL1, SERINC3, NR1H3, SLC16A7, SIX1, PIK3AP1, TMEM114, RASGEF1B, TTC7A, GRAP, RNASE6, OPHN1, SESN1, FZD5, OTUD1, POF1B, WDR91, CD164, SMAGP, IL1A, GALC, MAVS, SH3PXD2A, INPP5D, EGR1, PPL, FZD7, PCDHGB1, TCN2, PILRA, ELF2, CSRNP1, ASB10, NCF2, PDGFRB, PPP1R15A, CLN6, PDCD6IP, GLI2, SLC35G1, AKAP10, NCOR2, KREMEN1, LAMP2, SLC16A9, SCAMP2, GAS2L3, IBSP, ADAMTS1, F3, ASCL2, CCNL1, GRB7, KIAA0040, KLHL38, COTL1, RAC2, C5orf52, PDK4, STAP1, CYTH4, EPOR, GDPD3, VAMP3, ECM2, ST6GAL1, HGF, C11orf65, PAK4, ADRB1, CASR, TAGLN2, DUSP5, MVP, ESAM, HOGA1, PRKCD, LPXN, FGG, NPL, TBXAS1, TRIM60, C1orf54, ELK3, TGFBRAP1, MMP13, CTSB, TMEM63A, GPRC5C, CLEC12A, IFNAR2, PLA2G4A, CCL5, NLRP6, DCLRE1C, KLC3, SAP30, NLRX1, SAT1, TRIM25, CCN1, CD274, CD7, CCND1, PTPRC, GLI1, ARRB2, WWP1, MOB3C, GIMAP4, PTAFR, TRAF5, IFRD1, AOAH, EBI3, TIRAP, FAM161A, IGSF5, CYBB, ERP27, TMEM72, ENPEP, TTN, CROT, OSGIN1, RFFL, RASAL3, CCR7, ABHD15, EMILIN2, SBNO2, CLN3, IL10, CCDC122, FCER1G, TNFRSF12A, MUC13, SASH3, BAIAP2L2, CPNE3, PLXND1, ITPRIPL2, IL1B, CXCL2, EIF4EBP1, CEP152, SLC25A43, IL4, FAM53B, LIMD2, IER3, LY96, PROCR, RAB7B, HPN, PPCDC, SERPINE1, IFRD2, ARHGAP9, SLC16A12, CXCL3, BMP2K, NCF4, CCDC141, FAM234A, NFKBIE, H2AC15, MFSD1, CD68, ARHGAP18, RHBG, CX3CR1, ERG, SIRT1, EML3, SERP1, THBD, ARSK, SLC67A1, ISG15, B3GNT8, PTBP3, ADAM17, IL1RN, DOCK1, ZNF296, OSBPL11, GABPB2, ASCC2, CA13, HFE, HCAR1, F5, MAP3K8, SUCLG2, SLC31A2, XAF1, ILDR1, COG8, UGT1A3, TNFAIP3, CD53, MBNL1, TGFBR3, ARSB, ETHE1, IRF8, WAS, SLC29A1, IRAK2, SDK2, AKNAD1, RILPL2, ITGB2, GLUL, CASP6, MON2, DTX3L, ECM1, GGT5, LRRC32, SLC15A3, TMEM176A, IRF2, TRIM68, STEAP4, CLEC14A, HMBOX1, EGR2, GLIPR1, CKLF, BLNK, EFHD2, MYOF, LAT2, CMTM7, RINL, FEZ2, TLCD2, MAN2B2, STXBP3, TBX15, MMP9, ITM2A, ART3, EGFL7, MITF, CAPN15, ADAM33, DHRSX, PTPN18, TAP2, S100A13, CLEC4D, CYP11B2, GDPD4, CEACAM20, CFLAR, PLK3, VWA5A, MKNK1, TUFT1, FOXL2, SLC66A1, MICAL2, CXCL16, EXD1, TNFSF12, NFE2L2, FAM227B, GPR137B, TGFBR1, PLAUR, RRAS, RAX, KRT18, TEP1, NAGLU, TEK, MLPH, DRAM1, CYBA, FAM43A, PSMB8, GNGT2, CD163, SAMSN1, RARG, PARP4, PSTPIP2, SIAH2, PGCKA1, HEATR5A, CLCNKA, ENG, CD72, CRLF3, CP, IGSF6, EPN3, PIM1, SKAP2, LRRC2, PON1, RGL1, TNF, CLIC3, ATF3, NFAM1, ITM2B, ABCA1, LPP, PPP1R13L, CMTM6, TNFRSF1A, CCL24, MAMDC2, DAGLB, MR1, LIPA, CCR2, ZNF217, IL18BP, GUSB, SLC26A2, RHOG, IL10RA, SERTAD1, FMNL3, HSPB2, DOK3, FADD, FBXL8, HPS3, NOD1, POLA1, DTX2, KRTCAP3, LAMB2, HIF3A, PLEKHO2, ATP13A4, NAIP, KLF10, PLAG1, ANG, HHATL, AURKC, HMG20B, TKTL1, NUMB, PRCP, MMRN2, TMEM176B, RASSF3, SUSD1, TLR7, GSDMD, FPR2, HCLS1, RIBC2, SGCA, GAS6, ANO1, MAP3K14, CCL11, RELB, CLDN5, RNASE4, NCOA3, PDE7B, NFATC2, MROH2B, TBX3, MPEG1, HELZ2, PTGR1, TMEM220, S1PR2, DIO2, ZAP70, RNF135, IL2RA, ADA, PPARG, P2RX4, TFEC, LGALS1, GUCA1A, LFNG, CLEC4A, S100A1, PXDC1, CASP4, CYP4F12, CCL2, UEVLD, ORAI1, SLAMF9, NRAP, STK3, ANXA4, CCDC9, AMIGO3, BCO2, SLC46A3, PLG, ITPRIP, MLXIPL, CCL13, PDGFD, ABCC4, NLRC3, MAFF, GGT1, TIPE2, IRAK4, HSF2BP, TIMD4, HVCN1, DENND1B, IFI30, IL16, CASQ2, RASA4, ITGAM, EDN1, NPC2, STX19, SH3TC1, TTF2, PIGN, CPT1A, ITGAX, PMEL, RGS5, ARHGEF3, CFP, MAP3K11, FCGR2B, LY86, UNC93B1, SCARF1, CFH, SLC7A8, ANXA11, WIPF1, CLEC6A, SOWAHC, DEF6, DHRS3, ZFP36L1, CD48, RETSAT, DENND2C, FOXF2, OASL, VWA7, STAT4, ST3GAL6, TCEA3, OTOR, HSPA1L, TMEM221, CFB, CD86, LY6E, LRRC25, MYO1F, NHLRC3, TMEM144, TMEM179B, DSC1, PNPLA2, HEXB, SEMA4D, ATXN3, DHRS9, SEC16B, CENATAC, NLRP1, TBX1, SLAMF8, PIGV, PLAGL2, EIF2AK2, KLHL6, CCBE1, FOSB, MYO7A, FBP1, SPIDR, ITGB5, SERPINB6, WDR38, SLC25A13, TMEM52, SYK, SOCS3, NT5DC1, FCHO2, KIF19, LGALS9B, BTG1, SPRY1, NME4, PON2, SAV1, TEX22, GNAT3, PMP22, MSMP, DUSP6, TMCO4, SPARC, PPFIBP2, CD84, ARRDC2, ABCC3, IGFBP7, BATF3, DNASE2, SPI1, SNX2, CYSLTR1, FAM50B, TG, TLR3, GNA15, ADCY7, CDKN2C, LAPTM5, RAB29, BATF, LIPC, ZMYND15, MTMR12, SAMHD1, SFT2D1, SLC29A3, COLEC12, LRP2BP, LAYN, SLC7A7, TYK2, TLR5, CRADD, FOLR2, C5AR1, DUSP1, SH3GL1, DYRK2, PHKG1, SGK1, PROS1, TRIM14, CCDC88B, CRYBB1, EVA1A, MMS22L, MOV10, SLC16A10, APBB1IP, PRSS55, ARAP3, CD93, SLCO1B3, CRACR2B, TOR1AIP1, DCLRE1B, DDX60, CDC42BPG, EDEM1, ECRG4, PF4, EMCN, ZDHHC23, TEC, UPP1, MROH7, SGPL1, KCTD12, IGFBP4, ASPN, NAT1, EVPL, IQGAP2, LNX2, PTPN6, CKAP2L, PTGER4, TLR1, ASB2, KLF6, LILRA5, CD74, MIDEAS, CREB5, ETS1, IFITM3, EVI2A, RENBP, GALM, RAB11FIP5, IL33R, PML, ELF4, FOSL1, MAN2B1, COBLL1, CHP2, WFDC2, TXNIP, PLBD1, LPCAT2, DUSP9, GPR183, IL17RA, PPP1R3B, TPP1, DDI2, CTTNBP2NL, CSF1R, NFKBID, PRIMPOL, ADAMTSL4, TGM1, E2F2, TLR9, NCAPH, IRF7, P2RY13, CARD6, RAB31, ANKRD44, FBXW4, HEG1, MAN1C1, INCENP, H1-2, H3C11, OXSM, SLC11A1, TF, APOE, CA4, GNS, ANGPTL3, CEBPB, MCTP2, CRYL1, ADRB2, SLFN5, RIN2, ARHGAP30, AOC3, HNF4G, AKIP1, SH2B3, GRIN2C, RIGI, HHEX, CHMP4C, KHK, MTHFR, MMP19, SZRD1, IFI35, C3AR1, ENTPD1, IRF6, KRCC1, PIEZO1, HLA-DRB5, SLC8B1, PNRC1, IL1R2, PDGFB, NAGPA, IER5, ITGA9, SIPA1, DNAJC1, PTGS1, BCL6, NFXL1, HSD17B11, PKN1, ABCC9, ARHGAP19, ZC3HAV1, TNFRSF11A, HLA-DOB, ARHGEF6, ADGB, SLC23A1, PARP10, ABCA9, TRPV4, PRSS16, MSH5, POFUT3, LGALS12, GPR34, PSD4, IDH2, CABLES1, MCL1, APAF1, PARP3, TBC1D4, LLGL2, DAPP1, KCNK18, CD200R1, TNFAIP2, SLC2A5, JAML, CCR3, ARL11, PRKAB1, CCL22, SLC15A2, TMEM119, TBX2, GNPDA1, RELA, KIF7, TNFSF18, FBLIM1, LAMA3, LIPE, ARL10, KIRREL2, MICAL1, IL10RB, IRAG2, KLKB1, FAM3A, SPSB2, FBXO32, F2RL3, JADE3, NIBAN1, TRIM42, LMOD1, MARVELD1, CDC42SE1, AQP1, TRIM6, COL14A1, CH25H, SNAP23, CTNND1, TAGLN, M1AP, ARHGAP11A, PDLIM4, UAP1L1, SORBS3, APOLD1, TSC22D3, HSPB9, TLR2, NCKAP1L, B3GALT4, PIK3CD, CORO1B, ALOX5AP, JADE2, RCAN1, SMARCD2, FYB1, STXBP2, IL21R, RGS18, ATG4A, CCR1, ZCCHC2, CNTRL, EPO, HPGDS, FUT4, LRP6, IER2, TMEM88, WDFY4, SAMD9L, RNASEL, SMTNL2, INPPL1, MS4A6A, ICOS, TRAM1, GALNT12, TUBA1C, SIRPA, ARHGDIB, IRAG1, SLC25A45, SUN2, ZNFX1, SLCO2B1, TMEM236, HINT3, ARHGAP4, HLA-DQA1, AASS, HLA-G, GPR84, CD79B, CCR5, FRMD4B, CYP4V2, GRN, FCGR2A, NOD2, ARAP1, NDST2, UBE2L6, UBTD1, PYROXD2, FOS, CTBS, AKAP13, MUSTN1, GPR65, GIMAP6, UBA7, MAPKAPK3, SLC38A6, GJB6, SMC1B, RCSD1, TIFA, KLHDC7A, NEU3, PHYHD1, FCGRT, PON3, ZFP36, PLEKHF2, TWF1, ACVRL1, ITPR2, GBP3, UPB1, CAPN3, OCLN, PHACTR2, CREG1, SLC7A10, TBX22, ASAH1, OSTF1, INVS, DOCK8, SLAMF6, MAGT1, PDE3B, CTSD, TNFRSF25, SARDH, VCAM1, CD180, WDFY2

Column: 41380_2022_1621_MOESM2_ESM.xlsx-S1-gene_sets-Neural_Progenitors
Caption: All **1**  Supplementary tables
Genes (1597): CD8A, VGLL3, PLXNB2, FAM221B, RCN3, PTX3, LRWD1, HSD17B1, KIF18B, CELSR1, APOBEC3B, GTSF1, TRAIP, SERPINA11, KRT4, ADSL, GINS1, ZNF606, CCNA1, SEC14L4, GARIN3, WFIKKN1, UBASH3A, FIGNL2, SEPHS1, CARHSP1, NUP107, SAP25, WDFY2, VRK2, SFXN2, CA13, MUC2, NASP, ZBTB12, NEDD9, CDON, TRAF4, C5, EXOSC3, GCAT, H2BC15, TLE3, PRDX4, H1-0, HYLS1, TTC23, MAGT1, ZNF879, POC1B, AGER, CDH23, UBALD2, DUOX2, CKAP2, RPL37, HVCN1, PF4, QSER1, CNGB3, FGFR2, TRIM68, KIF2C, MACROH2A2, POC1A, TRAF3IP2, SALL4, LHX1, TGIF1, CCND2, KIF7, GRTP1, RPL37A, NUP210L, PTPRQ, ADRA2B, DHFR, DIABLO, CDC7, COL22A1, SLIT1, SMAD3, H2AC11, MT-ND2, IFNE, BIN2, RAD1, NPL, RPS29, CWC22, TAF4, GGT1, VANGL2, TRIM15, CELA3A, CCDC34, UMPS, SLC45A2, BPIFC, ATP6V1E2, FOXM1, PKHD1, MT-ND4L, NEK6, MCM10, DEPDC1, BARHL2, FOXD2, RPS10, CENPW, CKS1B, MAGOH, DNAAF3, CNTRL, NRK, NAP1L1, CLEC5A, TNFSF8, MYO15A, H3C2, PLEKHA7, NEUROD1, ROBO3, EBNA1BP2, RPL7, RAD51AP1, HAUS5, TTLL4, SULF1, H2BC12, RPS18, AIF1L, KLHL38, ZW10, IL17RD, ABRACL, H2BC18, ABCC12, LSM3, TK1, RALGPS2, ERH, RPL39, RPL35, LSM2, KCNE5, MT-ND4, ARSK, PTCH2, QPRT, KPNA2, DHX40, FOXA1, DRAXIN, OR1L8, MIX23, YBX1, FAM167B, TTN, PNRC2, H4C11, NME6, CD28, GCNT3, NOTCH2, GPX2, DHX9, IGF2BP2, DNAH2, LTB, TSPAN11, SETDB2, STON2, APOOL, CEP41, CTNNBL1, CCDC88B, GJC1, DIAPH3, DOK2, MIS18A, MYCN, PTGIR, WDHD1, CD276, PTTG1, NEUROG3, TEKT3, H2AC16, CDK6, PAK4, DLL1, CALCB, FLACC1, FANCL, KLHL35, EVX1, FREM1, PLEKHN1, FAT1, LTBR, TINF2, GRB10, IMPA2, TTK, GMEB2, SF3B3, PPAT, HPSE, TFAP4, YES1, PPEF2, GPSM2, UBTD2, TNNI3, NEK2, NCAPG2, HSF2, WDR89, NTHL1, PLXNB1, ARVCF, CES4A, MIMS2, CENPA, SRSF10, NEUROG2, GLI1, LPAR4, TDP1, CDC14A, CNN3, SEMA5B, RAD18, NUP160, PRKD3, JHY, GAS2L2, ACVR2B, VILL, TRMT10A, PRELID2, RPL12, FANCI, SLAMF6, SHH, BUB1, ZNRF4, COX6B2, KNSTRN, PASK, SOX12, AURKA, NXN, ANKLE1, H2BC13, EMG1, DECR1, CDC42EP5, CPAP, HAUS4, GLB1L2, MT-CYB, FAM111A, CDK2, MGMT, CTDSPL2, NEUROG1, ESPL1, EBF2, GPC6, HAUS1, TRIM10, ADH5, EIF1AY, CSRP2, ZNF217, TAF8, CCDC78, NRM, STEAP1, PAICS, TEX9, ZNF24, DNAJC22, CNIH4, PARD3, GALNT10, MFNG, CLP1, ZNF462, RPL22, IGF2BP3, EXOSC8, LAT, F2R, ZNF219, HTR2B, AHRR, H2AC21, TOX3, SERPINH1, RAI14, COMMD2, CXCR6, RFC5, CDC25B, RNASEH2C, HAUS3, TRIP6, SPATA13, CHRND, VPS72, CEP76, NOXA1, MRE11, CENPM, TERT, NFXL1, MTRF1L, KNOP1, DENND2A, H2AC14, SLBP, G2E3, CCDC14, CDKN2C, CHD1, TREML2, MISP, FLNC, DMRTA2, OR51I2, CENPP, ZFAND4, FNDC3B, DNA2, CALR3, EXT1, AQP6, PPP4C, UNC119B, DDX39A, ERICH2, CDC45, SKA3, CDT1, PGPEP1, SPAG11B, HPGD, METTL4, PTK7, SPDL1, ITGAX, BAHCC1, CEACAM20, PXYLP1, ATP6V1G3, TUBA1B, LZIC, SERINC4, ESCO2, ASF1B, CHTF8, FGF6, CDH26, TCF7L2, RFWD3, THBS4, ATR, MPHOSPH10, MYBL2, FGF7, HJURP, RPS11, MKI67, CTH, RRM1, EFNA4, CCNA2, MYOM3, CAPS2, FSTL3, CHEK2, KIF18A, CASP6, MASTL, FBP2, OPN4, RPL13A, DSCC1, BCL7C, TOPBP1, FRK, LRP2, REEP4, GUCY2D, PHF7, SHMT2, KDM5C, ENY2, ALPL, MCM2, IFT70A, MIIP, UBE2I, SLC34A1, POU4F1, RNASEH2B, CMTM8, POLD1, SS18, P2RX1, FST, SLC25A24, SACK1A, FZD10, CEP57L1, NXT1, DSN1, FOXN4, SPSB4, CENPU, PROM1, FBLN1, RRP15, LOXL3, ERG, E2F8, RAD51C, FOXP4, TAL2, AGO1, JSRP1, CENPF, GLIPR2, LARP7, LMNB1, SRSF7, PHC2, ANGPT4, B4GALT1, MYEF2, UBE2T, FOXJ1, SLC43A1, PKMYT1, NUP93, BCL2L12, MLPH, H4C9, PIWIL1, VEPH1, SOX21, EFNB1, EFCAB11, H3C10, CCT6B, ZGRF1, CDCA3, INSM1, CAPN3, BEND7, C1orf53, SUV39H2, H3C1, AGR2, CTSE, SAXO6, ISY1-RAB43, TICAM2, BBS12, KATNAL2, PAPPA2, VRK1, CAND2, RDM1, RMP64, SLC17A3, HMMR, ZNF518B, EMX2, TCF7L1, DKK2, PHF21B, SOX9, MAGOHB, OTOG, TMEM138, RORC, IL33R, CCNB2, MMRN1, SPC25, RSPO2, WNT5B, CLXN, IHO1, STIL, EXO1, PKN3, NUAK2, CHAF1B, CHST14, HNRNPM, NOTCH3, PSMA8, DBF4, ZNF516, PCDHGA9, TEX44, MEIOC, HNRNPF, SOX2, MLLT10, OPN1SW, AKNA, FBXL7, TRAF2, FAM181A, AURKB, PHF5A, SOX13, CKS2, POLA2, EGR3, MSI1, AK2, E2F4, KPLCE, NPM1, LIN9, NUDT15, ZNF541, TMPRSS5, TP73, GREB1, MEX3A, H3C11, PITX2, MAD2L1, BORA, MCM4, ZNF202, DENND2B, CENPL, ABCA13, MBNL3, ZC3HAV1L, NDE1, EIF3E, FSHB, MCM7, CEP55, H3C7, KCNK18, NTN1, RAD51, ZBTB3, ERBB2, PTGR1, SAAL1, CASP8AP2, E2F7, ACOT4, GRK1, BUB3, HMGN1, MEAK7, CCDC61, RFC3, MSS51, BANF1, RPS12, RGMA, SPAG5, LRG1, ZNF362, TEX26, HES6, PIPOX, PTPN13, PARD3B, TRIM6, CCNE2, INPPL1, SPC24, TMPRSS4, WFDC2, NUPR2, ADTRP, ACSS3, PPIE, H3C13, NHLH2, HOXB1, MUTYH, DPEP1, KCNJ15, PRSS27, CYP39A1, ADGRV1, SAPCD1, G3BP1, H1-10, RND3, HOXA1, TPTE2, F2RL2, EPHB3, SGCG, CCL5, NKIRAS2, FIGNL1, H2AC17, SYNE2, RAD54B, UHRF1, PPP1R14B, COL4A4, EEF1D, CBX2, GRXCR2, NUDCD2, FBXO5, ASPM, SLC16A8, CEP72, PLK4, SLC12A7, EPHB4, HAUS6, FEN1, CDCA4, H4C2, PLP2, PRRX1, MT-CO2, NME4, LRRC17, FZD7, GRIN3B, C1orf159, CORIN, NOD2, MT-ND1, PPP1R35, NKX2-6, SELP, WNT7B, NEUROD4, EED, SOX3, NUDT1, SCNN1A, AIPL1, SHMT1, MYL12B, TGFBR1, ERCC6L, H3C15, PSMG4, RTP2, MAPKAPK2, PPIH, SYCE1, LRR1, SLC44A3, TAF1D, MCM3, ASCL1, ALKBH1, SACK1H, RPA3, CCNB3, WIF1, RBBP4, FN1, GTPBP10, POLD2, SLC2A5, RRM2, CDC42BPG, IGF2BP1, RPS13, KIF4A, RPS9, DDX21, MDC1, CLCNKB, PPIL1, FAM181B, DNMT3L, IGFBP2, CLSPN, FAM50B, STK17B, SLC10A6, TRIM59, TSPO, APLF, ITGB3, IRX1, ZBTB39, DEPDC1B, LHX5, H2BC14, ZFP69, HMG20B, ATP5MC2, NSMCE2, NMRAL1, EEF1B2, H2AZ2, ZNF143, EIF4A3, EID3, PRPF40A, LMCD1, SMIM3, VAV2, CDK2AP1, HAT1, WNT16, DKK1, SHROOM3, SRSF3, TMEM150B, DDR1, MMS22L, CLIC1, FGA, HEATR9, ADGRG3, H3C8, NT5DC2, IFNLR1, FHL5, RAN, RNF122, KATNA1, AREG, UBE2C, PINX1, TOM1L1, PDLIM1, ADAM8, E2F1, GPR143, FGFBP3, SEMA3B, MEST, ZSCAN20, DIS3, ZBTB42, GEMIN8, DERA, WLS, MGST1, CCHCR1, ZBTB2, MCM6, TEDDM1, KCNK7, FAM110A, RAB20, POLE3, CASQ1, EPB41L5, DHRS7C, GNB3, ENKD1, DIPK2A, NKX2-8, NUF2, RACK1, TMEM82, PYCR1, EPB41, ZNF358, MND1, PRR11, METRN, HAS2, NUSAP1, TCF3, CECR2, SLAMF1, POLE, RPS14, STAC3, COL5A2, BUB1B, SF3A3, PTH2, KIF20A, NUP43, DNAAF2, MAPK15, DCTPP1, GLDC, H2AZ1, CDKN3, ZBTB49, TMED1, PHACTR4, GAS2L3, MEX3D, SERPINA7, TRIP10, OR51B2, HABP2, POLH, GNAI3, PRSS38, PABPC1, DYDC1, GTF2F2, USP3, OTX1, C1orf226, SZRD1, FGFR3, AMPD1, H2AC1, RBM12, GABPB1, SH2D2A, DAPP1, USP1, TCF23, ITGB3BP, PDPN, TTF2, CCBE1, MTAP, PSAT1, ITPRIP, CDH6, NRARP, PARP1, CTNNA1, AURKC, TMEM40, PFAS, RAD54L, VEZF1, TLCD2, SAMD5, GPR119, PMS1, C18orf54, RPA2, STAT4, NEIL3, ITGAL, RAD21, H4C12, SLC15A5, PAWR, BEND3, MNS1, INTS15, NEMP1, SYCE2, POLL, POM121L2, TWSG1, CRB2, PRIM2, H2AC12, UPP1, PLAG1, TSPO2, PI4K2B, HK2, CDCA8, TM4SF20, MTHFD2, VGLL4, PBX2, MTFR2, CBX1, TRIM60, SMAD5, CHD1L, SLC36A3, GOLT1A, LMX1B, FAAP24, FOXB1, DEK, CDCA2, RASSF7, POLE2, H2AC20, RNF223, UXT, PCTP, RHBDL3, MYO10, ARHGAP11A, PARD6G, FFAR1, NTF4, YAP1, ZNF184, HOMER3, KIF12, MT-ATP6, ZC3H12C, OTX2, TOP2A, PBLD, CENPK, RFX4, NKX2-1, SNRNP40, KIF22, PCLAF, GINS2, SLC26A2, MT-ND6, BLM, RPS3, NHLH1, FIRRM, FZD1, GLI3, RPS16, N4BP2, ZNF22, CENPH, SERINC2, LRRC56, VIT, NRG4, PLOD2, SHOX2, NSL1, SCRN2, IGDCC3, KIF23, PMFBP1, TMPRSS6, NDC80, ZNF629, LIPH, ZRANB3, CCNJ, KIF15, BTNL2, RBPMS2, KIF24, TMPRSS12, TP53, PTBP1, RPL30, MUC5B, TIPIN, TIGD3, ABCG8, B3GNT5, SLC5A12, NUDT21, TAF6L, ITGA2, ADAT1, NPM3, NDC1, EFCAB7, SLC22A7, CCDC102A, ISG20L2, F2RL3, PALLD, NACC1, SYNCRIP, FOXA2, MLF1, ADAMTS7, TNIP3, MSX1, TUBA1C, LIPG, RCC2, RPLP0, BIRC5, PUS3, HMGXB4, TGM5, TTLL6, EEF2KMT, MTFR1, AJUBA, YBX2, NUP37, RHOBTB3, CDC20, NOP9, DBX1, SMC2, SERTAD3, COL2A1, DNMBP, NKAPL, PRR19, SIX5, CEP128, MSX2, IQGAP3, SHCBP1, POLQ, HNRNPAB, HYAL2, SPON1, NEDD1, CAPN6, TWIST1, MT-CO1, IL22RA1, FABP12, MIPOL1, PSRC1, KLF14, H2AC4, CCDC60, HEY1, FAM167A, SPTA1, MYBPHL, TYMS, GAL3ST4, PSAPL1, C8orf48, RBMX, MXD3, GP5, CENPC, TRA2B, IDH2, SOX11, SSRP1, MT-CO3, PHGDH, SYTL4, MTBP, WDR62, CCND1, DYRK1B, ARSI, RPS28, HELT, RASEF, PIK3C2G, PCDHGA11, MYLK4, TNS4, MKRN2OS, MROH9, FSTL1, WNT5A, FOLR1, RPL8, NINL, NUP205, SSBP1, KIF26A, LSM5, H4C1, ASF1A, NANOS3, MEX3B, TBXA2R, ZNF503, ARL6IP6, SNRPA1, GNAT3, ZFP41, PRPF38A, PCNA, PRIM1, SFRP1, CMC2, NAPEPLD, DHTKD1, CNTROB, YY2, COL18A1, RNF225, CHEK1, ADAT3, RNF148, LIMD1, RPS24, ZSWIM5, CFAP77, MACC1, FOXO4, TSKS, DUT, FSCN2, SLC25A43, H3C12, KDM8, NET1, ARHGAP45, CNPY1, DLGAP5, HELLS, BARD1, MMP14, CHTF18, ORMDL2, SPMIP3, SNRPB2, DISC1, FNDC7, NCAPD2, SMTN, H4C14, PHLDB2, SIVA1, PRR15, TTLL8, SDC1, SPEM1, ADAMTSL3, CXCR4, ID3, CCNF, MID1, TEAD2, KIF20B, CNOT9, LY6G6F, RAVER1, ATAD5, HNRNPA0, MGAM, TPBG, IRX3, H2AX, CA3, CLHC1, CBX3, ERI1, HNRNPH3, CDCA7L, LRIG3, RPL28, SAMD7, CABP2, DDIAS, HEPACAM2, GMNN, GTF2H3, MT-ND3, SOX4, CENPI, MPST, PPP2R1B, OTOGL, FZD2, EME1, LYAR, PTPN14, RPLP2, SETBP1, POLA1, RCC1, ZBTB10, PRDM16, SPEF1, RAD9A, DET1, H4C15, MMP23B, RTKN2, TMEM132C, KCNK5, PAPOLB, NKPD1, CEP57, BHLHE23, C4orf46, COMMD1, RANGRF, ST6GALNAC1, TCF12, MLH1, CBX5, MBOAT1, GOLM1, PRTG, ZBTB26, TEAD1, RFC2, KCNK6, TSPAN18, TNPO1, LSM6, SLA2, PARPBP, H2BC11, TEX30, AOC2, PTPRH, H2AC7, SLC25A13, BAZ1A, ALDH18A1, KNTC1, POLD3, ZWILCH, WNT1, SASS6, CRABP2, SNRPB, EPPK1, CBLB, CHD7, ZCCHC3, TMEM123, FANCD2, EPHA3, FERMT3, C10orf105, PRR14, INHBE, RPS23, PLCH1, RCBTB2, SNRPF, RPS6, SPIDR, ITGB8, TICRR, TJP3, INIP, BRIX1, PRICKLE3, DMC1, CEP192, TAGLN2, FANCC, FGF16, ECT2, H4C16, LRRC14B, DTYMK, ERI2, TTC28, LBR, TGM3, GABPB2, GRAP2, TIGD4, ORMDL1, MGME1, BARHL1, PLK1, TRIP13, HPN, ZFTA, MIDN, SRSF1, TROAP, MBTD1, PRC1, OR52N2, TUBE1, MTR, BRCA1, HES5, TACC3, MESP1, H4C8, SMARCE1, ARMC10, SAPCD2, SPATA6, ATP4B, DNPH1, RECQL4, FOXN1, LYPD4, HNRNPK, MMP11, RAD51B, DTL, NAIF1, LFNG, SKA2, RCCD1, OLIG3, H3C6, DHRS11, CENPQ, NIBAN3, FANCA, PROKR1, THG1L, BUD13, ANGPTL3, BLK, BMP5, H3C4, MSH5, VIM, GTF2E1, PLSCR1, NOG, CD79A, CKLF, RANBP1, HEPH, MUC5AC, RCOR2, DDX11, SKA1, RFC4, WNT8B, DIO1, STRC, TMPRSS13, LY9, MDFI, MED4, DCK, RPSA, SMC4, LRTM1, CCDC90B, M1AP, SUMO2, CHST3, SUPT16H, PLAGL2, GULP1, FBXO30, MAMDC4, NOTCH1, XRCC2, NAA11, INCENP, NCMAP, TPX2, DRC11, GINS3, CEP78, CD1D, OR2AG2, CENPN, LMBR1L, ARG1, TCOF1, SLC2A4, E2F3, USB1, RBBP8, WDR76, MROH2B, IQCJ, TCAF2, BTBD17, PPL, LEF1, EVPL, NFATC4, POLR1C, SMO, NKX6-1, HYAL3, PELI2, ZNF865, SCRIB, UBE2S, RFX2, CLDN1, NUDT5, CDC25A, CD27, PLEKHO1, FAM47E, CDC6, TMPO, RPS7, PYGL, CCDC3, CDK5RAP2, CCDC178, PLIN3, SAP30, SALL3, TRAF1, RBM38, RBM46, ZNF627, RBL1, ARHGAP19, ZNF768, ACTL6A, CKAP2L, LCN9, CEP89, PDE5A, SUCLG2, CHRNB4, FOXD4, NECTIN2, CDK4, CCDC88C, MAP7D3, MCM5, RASSF4, PRSS53, JAM3, IGFBPL1, SLC44A4, RPS5, RPS20, CDK1, RPL35A, E2F5, RPL18A, CEP85, RPS27L, TARBP1, SH3PXD2B, GRHL3, C1QL1, SNRPD1, CDCA7, MIS12, C1RL, ATOH8, DMRT2, TCF19, DCTD, ENPP3, LRRC36, MYCL, HDAC1, CFAP54, POP4, CDCA5, NRAP, ODF2L, GPX8, HIPK2, HIC2, SIM2, ATP6V1C2, H2AC8, OTOR, EFS, SPATA24, JAM2, TAF15, C12orf42, H4C6, MRGPRD, B9D1, HNRNPH1, IRX2, EZH2, CCDC77, PIF1, MBL2, CYP4F11, CCDC18, DKC1, GEN1, ZNF710, RPS21, CDC25C, MYBPC1, MROH2A, OR9Q2, C14orf93, OGG1, CCR2, POLR2D, NUP85, NAT1, SLIT2, ZNF146, DNAJC9, DDAH2, PSMC3IP, CHLSN, ALDH16A1, MED6, PFKFB1, IGF1R, ATAD2, PIK3AP1, RIBC1, MEGF10, NKX3-2, MED8, SEMA4C, ITGA2B, DENND1C, MDK, ZFX, HMGB2, MSANTD3, LMX1A, MCEMP1, ZNF385C, PLAGL1, GTSE1, MEGF6, RALY, FREM2, DLL3, RNF2, SMAD6, RPF1, MYT1, HIRIP3, SKP2, MFAP2, TIMM8A, RACGAP1, NOP58, BRD8, ZNF35, RPL18, UNCX, RBM8A, ZBED3, KIF14, NCAPH, HROB, TTC8, SALL1, TIMELESS, RPS19, LTBP1, DPEP3, SFRP2, PALB2, REST, SPAG8, OIP5, RPL10A, BPIFB3, SKIDA1, ZNF521, CAD, ELOVL2, CENPE, ZNF48, SACK1D, SP2, RPS25, LIG1, HES1, LPAR6, CHAF1A, CPT2, POU3F4, H2BC3, KIF11, SPACA9, BRIP1, GNAT1, PIGA, CYP27B1, FAT2, EPHB2, TOP3A, ARHGEF39, ONECUT2, PRSS8, TFDP2, NSMCE1, MN1, MIS18BP1, NONO, PBK, HNRNPDL, E2F2, NCAPG, WIZ, RPL23, MT-ND5, MELK, OR2H1, BRCA2, SPATA46, TGIF2, IGSF9, OR7A5
